Paper: PMC11979956
Gene lists read by software from the paper's tables and supplementary files (Rummagene). Names were converted to human gene symbols, whatever the organism studied; row order is not kept.

Column: capr-24-0383_supplementary_table_s3_suppst3.xlsx-Sheet1-Unnamed_2
Genes (13): AGER, CCL1, CCL13, CCL17, CCL2, CCL27, CCL8, CXCL13, CXCL5, LIF, TNFSF10, TPO, TSLP
